Gene lists read by software from the paper's tables and supplementary files (Rummagene). Names were converted to human gene symbols, whatever the organism studied; row order is not kept.

Genes (13): CAPRIN1 EWSR1 G3BP1 G3BP2 LSM12 NUFIP2 PABPC1 RPL13 RPL26 RPL29 RPS14 SFPQ YBX1
Column: viruses-14-01002.nxml--Gene_Symbol
Caption: the mock-infected cells, three proteins exist only in the sample of the PRRSV-infected cells (**Table 2**)  Brief result of mass spectrometryLOC103219323LOC103237177RPL29LOC103238803LOC103222006NUFIP2PABPC1RPL13SFPQYBX1RPS3LSM12G3BP2LOC103247796; LOC103221971; LOC103222007G3BP1RPL26CAPRIN1RPS14EWSR1

Paper: PMC9144045
